Gene lists read by software from the paper's tables and supplementary files (Rummagene). Names were converted to human gene symbols, whatever the organism studied; row order is not kept.

Genes (13): CCL19 CCL2 CCL20 CCL3 CCL4 CCL5 CXCL1 CXCL10 CXCL11 CXCL12 CXCL2 CXCL3 CXCL9
Column: 411_2010_Article_341.nxml--Chemokine
Caption: analyzed chemokines and chemokine receptors was detected; the respective CT-values are given in Table **4**  Transcript expression of chemokines and chemokine receptors in the pooled sampleCCR1CCR2CCR3CCR5CCR6CCR7CCR8CXCR1CXCR2CXCR3CXCR4

Genes (5): CCR2 CCR6 CCR7 CXCR3 CXCR4
Column: 411_2010_Article_341.nxml--Receptor

Genes (26): CCL19 CCL2 CCL20 CCL3 CCL4 CCL5 CCR1 CCR2 CCR3 CCR5 CCR6 CCR7 CCR8 CXCL1 CXCL10 CXCL11 CXCL12 CXCL2 CXCL3 CXCL9 CXCR1 CXCR2 CXCR3 CXCR4 HPRT1 UBC
Column: 411_2010_Article_341.nxml--Gen

Genes (11): CCR1 CCR2 CCR3 CCR5 CCR6 CCR7 CCR8 CXCR1 CXCR2 CXCR3 CXCR4
Column: 411_2010_Article_341.nxml--Chemokine_receptor

Paper: PMC3040826
